Paper: PMC8855121
Source: Rummagene, which extracts columns of genes from supplementary tables. Genes are given as human symbols even where the study used another organism, and not in the table's order.

Column: Table_2.XLSX-S2_-_Dietary_FA_Intake-Supplemental_Table_2_Participant_estimated_n3-PUFA_intake_based_on_calorie_adjust_diet_percriptions
Caption: weekly average of 0.064 ± 0.007 g/d. Individual level exposure estimates are provided in **Supplementary Table 2**  Click here for additional data file
Genes (5): UBA7, ACKR2, MAB21L3, DIO2, DIO3
